Paper: PMC10983987
Gene lists read by software from the paper's tables and supplementary files (Rummagene). Names were converted to human gene symbols, whatever the organism studied; row order is not kept.

Column: media-1.pdf-0-Primer_name
Genes (9): NKX2-1 SOX2 NAPSA SFTPC SOX9 LAMP3 COL4A1 TP63 SFTPB
